Paper: PMC5871076
Gene lists read by software from the paper's tables and supplementary files (Rummagene). Names were converted to human gene symbols, whatever the organism studied; row order is not kept.

Column: oncotarget-09-14754-s003.docx-0-Supplementary_Table_2_Mutations_identified_in_the_discovery_screen_1
Caption: in previous reports, especially for clear cell carcinoma. These mutational types are described in **Supplementary Table 2**
Genes (5): ARID1A, KRAS, PIK3CA, POLE, PTEN
